Gene lists read by software from the paper's tables and supplementary files (Rummagene). Names were converted to human gene symbols, whatever the organism studied; row order is not kept.

Genes (92): PSMA6, SERPINB12, CRYBG3, ANXA1, CASP14, PKM, RPS6, GLRX, CTSD, ASAH1, C1QBP, LGALS7, MYH14, ALS2CL, ELAVL1, PACRGL, SPIN4, HNRNPA1, HNRNPA2B1, MCAM, ENO1, SERPINB8, LTF, MDH2, PRDX1, AZGP1, LAMP1, DSC1, CST6, JUP, PRDX2, DSC3, VDAC1, RAI14, DSG1, GBP6, BLMH, ACTG1, KRT6B, FABP5, TIPE2, KLK10, TPI1, IDE, TGM1, PLEC, COX18, ALDOA, AHNAK, KPRP, RGPD4, ANXA2, MACF1, KDM4B, ARG1, VIM, LDHA, TGM3, ARHGEF18, GGH, CAT, LORICRIN, DSP, SERPINB3, CPA4, SRSF2, DRC9, TMED9, CDSN, LMNA, S100A9, EEF2, POF1B, HAL, PKP1, CSTA, SBSN, MFN2, DCD, H4C1, PSMA7, RPA2, MYO5A, NCCRP1, NCKAP1L, SFN, STK32A, MARCHF8, UBA52, PEBP1, A2ML1, CA12
Column: 12951_2024_3025_MOESM2_ESM.xlsx-C4-2ENZR-NR2F1-AS1-pulldown-Gene

Genes (164): PTMA, RALGAPA2, SUB1, IDH3G, CASP14, LTF, FLG2, TPI1, CNBP, MYOM3, RBM3, RPLP2, RPS14, DSC3, AZGP1, APOBEC3C, DSG1, GLRX, OAS3, ECM1, RGS3, PRDX1, SBSN, S100A8, PEBP1, LRRC59, DMBT1, C1QBP, PPIB, KLK7, YBX1, GSDMA, ENGASE, NOP56, RPS13, S100A9, ZNF644, TGM1, CALML5, HRNR, NEB, ALDOA, NPRL2, SERPINB4, DSP, SERPINB7, ANXA1, TMEM200C, HNRNPH3, CAT, DSC1, USP4, HNRNPA2B1, GGCT, BPIFB1, RPL24, JCHAIN, GGH, HABP2, ELAVL1, ENO1, HMCN2, MGAT4D, A2ML1, MEIOSIN, RPL5, LORICRIN, ATP5F1A, PNP, MUC5B, RPL27A, NACA, DCD, PTPN1, POF1B, TM9SF3, SOD1, HNRNPA0, CDSN, KPRP, LYST, FABP5, EEF1B2, COL1A1, SERPINB12, CALML3, IDE, CTSD, AP1AR, TXN, EEF1D, HSPA5, NCCRP1, PIP, RMI2, LGALS7B, PCDHB2, PSMB6, TGM2, PSMB5, ALDH9A1, PKP1, RPS6, TF, DYNC1I2, SERPINB3, ACP3, LYZ, ARID4A, SLC4A2, SHROOM3, TGM3, CLU, USP31, PKM, LMNA, ALOX12B, PRSS3, KIFC3, DMKN, FLG, ATP5F1B, HSPB1, COL3A1, SRSF3, HAL, ALB, MYL1, HSPA9, AHNAK, PRDX2, RPL11, DYNC1H1, RPL12, SFN, ARG1, YWHAZ, SLC20A2, FAM13B, DOCK11, S100A14, GAPDH, A1CF, HBB, CXXC4, PREX1, VIM, CCDC158, BLMH, DUOX1, HNRNPA3, SERPINB8, SERPINB2, PRH2, CCDC149, GOLGA3, JUP, CHD3, RPL17, NOSIP, SSBP1, FIZ1, COL1A2, CSTA
Column: 12951_2024_3025_MOESM2_ESM.xlsx-PC-3-NR2F1-AS1-pulldown-Gene_names

Paper: PMC11657369
